Paper: PMC12111355
Gene lists read by software from the paper's tables and supplementary files (Rummagene). Names were converted to human gene symbols, whatever the organism studied; row order is not kept.

Column: pone.0324242.s002.pdf-0-Biomarker
Genes (22): AMBP, CCL7, CTSL, CXCL1, CXCL10, CXCL11, DCN, IL10, IL4R, IL6, IL6R, LIFR, PARP1, PDCD1LG2, PGF, PRELP, PTX3, SLAMF7, TNFRSF10A, TNFRSF10B, TNFRSF11B, VEGFA

Column: pone.0324242.s002.pdf-1-ADM
Genes (19): AGRP, CCL2, CD274, CD4, CD40, CDCP1, CSF1, CX3CL1, HAVCR1, IL16, IL27, IL7, LIF, MERTK, MMP7, NPPB, SLAMF1, TNFSF11, TNFSF12

Column: pone.0324242.s004.xlsx-Figure_2A-Protein; pone.0324242.s004.xlsx-Figure_2B-Protein; pone.0324242.s004.xlsx-Figure_2C-Protein
Genes (153): ACE2, ADA, ADAMTS13, ADM, AGRP, AMBP, ANGPT1, ARTN, AXIN1, BMP6, BOC, CA5A, CASP8, CCL11, CCL17, CCL19, CCL2, CCL20, CCL23, CCL25, CCL28, CCL3, CCL4, CCL7, CD244, CD274, CD4, CD40, CD40LG, CD5, CD6, CD84, CD8A, CDCP1, CEACAM8, CSF1, CST5, CTRC, CTSL, CX3CL1, CXCL1, CXCL10, CXCL11, CXCL5, CXCL6, CXCL8, CXCL9, DCN, DECR1, DKK1, DNER, FABP2, FGF19, FGF21, FGF23, FGF5, FLT3LG, GDF2, GDNF, GLO1, HAO1, HAVCR1, HBEGF, HGF, IDUA, IKBKG, IL10, IL10RA, IL10RB, IL12B, IL13, IL15RA, IL16, IL17A, IL17C, IL17D, IL18, IL18R1, IL2, IL20, IL20RA, IL22RA1, IL24, IL27, IL2RB, IL33, IL36R, IL4, IL4R, IL5, IL6, IL7, ITGB1BP2, KITLG, LEP, LIF, LIFR, LPL, LTA, MARCO, MERTK, MMP1, MMP10, MMP12, MMP7, NPPB, NRTN, OLR1, OSM, PAPPA, PARP1, PDCD1LG2, PGF, PIGR, PRELP, PRSS27, PRSS8, PTX3, REN, S100A12, SELPLG, SERPINA12, SIRT2, SLAMF1, SLAMF7, SOD2, SORT1, SPON2, SRC, STAMBP, STK4, SULT1A1, TEK, TF, TGM2, THBS2, THPO, TNF, TNFRSF10A, TNFRSF10B, TNFRSF11A, TNFRSF11B, TNFRSF13B, TNFRSF9, TNFSF10, TNFSF11, TNFSF12, TNFSF14, TSLP, VEGFA, VEGFD, VSIG2, XCL1
